Paper: PMC12072097
Gene lists read by software from the paper's tables and supplementary files (Rummagene). Names were converted to human gene symbols, whatever the organism studied; row order is not kept.

Column: foods-14-01477.nxml-Table_1-Gene
Genes (7): BCL2, IL1B, NFKB1, BAX, IL6, ACTB, TP53
